Paper: PMC10561629
Source: Rummagene, which extracts columns of genes from supplementary tables. Genes are given as human symbols even where the study used another organism, and not in the table's order.

Column: crc-23-0089-s10.xlsx-Sheet2-Supplementary_Table_S2_Genes_upregulated_in_metastatic_prostate_cancer_patients_in_comparison_to_localized_cases
Caption: significantly elevated in patients with metastatic prostate cancer compared with localized cases (Fig. 1A; **Supplementary Table S2**)  Supplementary Table S2: Genes upregulated in metastatic prostate cancer patients in comparison to localized cases  Click here for additional data file
Genes (159): ABCC5, ADAM12, AKAP13, ANLN, AR, ARF1, ASF1B, ASH1L, BBX, BCL6, BCL6B, BPTF, BTNL9, C1GALT1, C5orf24, CACNA1B, CARHSP1, CBL, CBX5, CCDC59, CCDC93, CCN4, CDCA3, CDCP1, CDR2L, CEMIP2, CENPM, CENPP, CEP43, CHORDC1, CLPB, CMIP, COX19, CREB3L2, DAZAP1, DBNDD1, DDHD1, DDIT4, DEPDC1, DEPDC1B, DGKZ, DNAJA4, DNMT3B, DOCK8, DUSP8, EFNA3, EIF3B, FGB, FLT1, FLT4, FOXE3, GAS2L3, GPAM, GRIN3A, GUCY1A2, HECW2, HEMGN, HK2, HOXC10, IL33R, JPT1, KIF20A, KIF4A, KLHL24, KPTN, LHX6, LIMD1, LINGO1, LRRC4, MACF1, MAFB, MAP4K4, MEX3A, MID1IP1, MKNK2, MREG, MRPS25, MTDH, MTRFR, MYLK2, NARF, NAV2, NETO2, NFATC2IP, NRP1, NSD2, NUF2, NUFIP2, OSBPL8, PABPC1, PARP14, PBK, PCDHB2, PILRB, PLCXD1, PLXNA1, PPCDC, PPP4R2, PRC1, PUS7, PYCR3, RAB24, RAB35, RACGAP1, RASAL2, RBBP6, RNF213, RRP1, RSRC1, SACK1A, SCAF1, SCN3B, SENP5, SESN2, SETD5, SGK2, SHCBP1, SIRT6, SKI, SLC16A10, SLC16A6, SLC25A22, SLC6A15, SMC4, SOCS7, SOX4, SREBF2, ST3GAL2, STC2, STK4, TACC3, TAF2, TAOK1, TBL1XR1, THOC2, TIPE1, TLCD3B, TMEM132A, TMPO, TNPO2, TPX2, TRA2A, TRAPPC14, TRIO, TTLL5, UBAP2, UBE2O, UBE2T, UHRF1, VAV2, VGF, VPS13B, WDR5, WDR90, WWC1, YWHAG, ZBTB7A, ZCCHC7, ZMYND8
